Paper: PMC13812520
Gene lists read by software from the paper's tables and supplementary files (Rummagene). Names were converted to human gene symbols, whatever the organism studied; row order is not kept.

Column: v1.xml-TABLE_1-IHC
Genes (7): MLH1, MME, MSH2, MSH6, PMS2, PTEN, TP53
